Paper: PMC5443169
Gene lists read by software from the paper's tables and supplementary files (Rummagene). Names were converted to human gene symbols, whatever the organism studied; row order is not kept.

Column: etm-13-05-1832.nxml--Nodes
Caption: in peri-implantitis samples. The top 20 most up- and dowregulated nodes are presented in **Table III**  Nodes with higher values in subgraph centrality, betweenness centrality and degree centralityHSP90AA1JUNRAC1PSMA1PSMA4PSMB1PSMC2PSMB4PSMA3PSMB3PSMB6PSMD10PSMD8SEC61A1RPN2NFKB1PSMD5PSME4UBE2D1RPN1
Genes (20): UBE2D1 PSMB3 PSMB6 PSMD5 CDC16 PSMB4 SEC61A1 PSMC2 PSME4 PSMA1 ANAPC5 PSMA3 PSMB1 PSMA4 PSMD8 PSMD10 BUB3 PSME3 SKP1 HSPB1

Column: etm-13-05-1832.nxml--Nodes_1
Genes (20): CDH1 JUN TXN NME1 HIF1A SOS1 HSPA5 ATP5F1B CANX RAC1 RPS5 STAT3 HSP90AA1 P4HB HDAC1 VCP POLR2B GTF2B NFKB1 RPN2

Column: etm-13-05-1832.nxml--Nodes_2
Genes (20): PSMB4 NFKB1 PSMA3 PSMB1 JUN RAC1 PSMB3 PSMD10 RPN1 RPN2 PSMC2 PSMD5 PSMA1 PSMB6 PSMD8 HSP90AA1 SEC61A1 PSME4 UBE2D1 PSMA4
